Paper: PMC12799509
Source: Rummagene, which extracts columns of genes from supplementary tables. Genes are given as human symbols even where the study used another organism, and not in the table's order.

Column: mmc1.xlsx-Supp_Table_2-Table_S2_Expression_of_134_OA_associated_genes_in_Loxl2_deleted_PTOA_mice_model_compared_to_Loxl2_intact_DMM_controls
Genes (115): ADAMTS2, HMGA2, MME, IGFBP3, CRLF1, FAP, FNDC1, ARHGAP9, TTC9, P4HA3, SHC4, NPTX2, CDK1, TGFBI, THY1, ECT2, KIF5C, COL1A2, TNFSF15, EPDR1, FAT3, SERPINE2, PPP1R14C, S100A4, HTRA1, MMP13, KIF20A, KCNN4, ANPEP, PRSS23, DIO2, TNFSF11, ANLN, TOP2A, ST6GALNAC5, RAMP3, GRIN2A, MATN3, PREX2, CDH2, SEMA3C, CCND1, NAT2, CCN1, NCAM1, CTSC, FLRT2, TMEM59L, ADAMTS14, TUBB3, OLFML2B, SPOCK1, ITGB8, ITGB2, CFI, TNR, TMEM119, SNX10, RARRES1, TPPP3, TYMP, GRIA2, GPR68, LRRC15, CACNA1A, GFRA2, CEP55, MMP11, KCNS3, MMP19, NELL1, GJB2, TNFAIP6, SULF1, CDH11, DIAPH3, OGN, PAQR4, EFEMP1, DOCK10, POSTN, BUB1, COL8A1, SFRP4, BASP1, INSC, COL2A1, SOX11, COL1A1, WNT5A, MEX3D, COL3A1, MKI67, ASPM, CLEC3B, CTHRC1, SMOC2, NPR3, NOTCH3, SYNDIG1, RRM2, THBS2, PENK, SEZ6L2, THEMIS2, FRMD7, CENPF, RSPO2, TLL1, TREM1, SPP1, PDGFC, ADAMTS7, TNC, ENC1
